Paper: PMC9477819
Source: Rummagene, which extracts columns of genes from supplementary tables. Genes are given as human symbols even where the study used another organism, and not in the table's order.

Column: 41467_2022_33073_MOESM3_ESM.xlsx-Fig_2c-Unnamed_2
Genes (65): C2orf72 HCN2 GAGE12E TMEM238 TRIM64 TCF7 PRAMEF14 GPR42 FNDC10 NATD1 KRTAP9-6 PPP1R17 LILRA6 OR8U1 H4C2 PFKL H2AC4 PPIAL4H EFNA2 GSTM1 ASPNAT IFI35 TCFL5 CT45A9 POU3F3 UBTFL1 CT45A2 CDV3 FOXD1 POU4F1 SCX GSC2 C17orf58 ACOT1 ONECUT3 RHD SIGLEC14 GDF1 MXRA7 ZNF705B ANKRD9 HLA-DPB1 HLA-DQA1 UGT2B17 FGF21 CT45A8 H3C3 PIM3 PRRX2 ZFPM1 TCF15 FOXQ1 GALP ZNF705D UGT2B28 NCF4 TAFA5 C10orf143 CERS1 MEX3D SPANXC KLF16 B3GALT6 TAF4 SOX1

Column: 41467_2022_33073_MOESM3_ESM.xlsx-Fig_2d-Unnamed_1; 41467_2022_33073_MOESM3_ESM.xlsx-Fig_2d-Unnamed_4
Genes (15): ONECUT3 CT45A9 TAF4 SIGLEC14 ACOT1 KLF16 CT45A8 PIM3 H2AC4 TRIM64 UGT2B17 FGF21 GSTM1 CT45A2 POU3F3

Column: 41467_2022_33073_MOESM3_ESM.xlsx-Fig_5d-Unnamed_2
Genes (118): CRNN AFP MUC21 FAM25A DSC3 DSG3 PKP1 CIDEA SPRR2F CWH43 CLEC2A LY6G6D VTN KRT15 SPRR3 MTTP CARTPT KRT6C KRT3 IVL PADI1 PRSS56 THRSP CIDEC NCCRP1 SPINK5 TMPRSS11E SLURP1 CES1 ADH7 ATP4B S100A9 PGA4 MEP1B EPGN ALDOB UCP1 SBSN ADIPOQ GPR15LG TMPRSS11F CRISP3 IL36A GBP6 MS4A10 SPINK7 SCGB3A1 RBP2 CLCA4 KLK13 PGA5 BPIFB2 RHCG CRCT1 SPRR1A CSTA A2ML1 CLCA1 ENDOU CBLIF SPRR1B GBA3 ZG16 FABP4 FGG ATP4A KRT78 DAPL1 FGB TRARG1 TGM3 CYP3A4 SPRR2D MAL SCEL PRR4 TMPRSS15 C3orf85 VIP SERPINB3 TMPRSS11B TMEM40 SERPINB13 GJB6 CYSRT1 GIP CAPN14 CLCA2 DSG1 DEFB4A STATH SPRR2B TMPRSS11A SPRR2E MME SERPINB2 PLIN1 UGT2B4 PAGE1 SPRR2A CALML3 KRT79 CAPNS2 FLG MUC22 S100A8 CNFN TMPRSS11D SERPINB11 SERPINB10 TGM1 KRT4 RNASE7 IGFL1 FABP2 LGALS7 KRT13 ALB

Column: 41467_2022_33073_MOESM3_ESM.xlsx-Fig_5f-Unnamed_1
Genes (11): KMT2D ROCK2 EFNA3 EHF FOXC1 EFNA2 EFNA4 EFNA5 GLIS1 FOXO1 EFNA1

Column: 41467_2022_33073_MOESM3_ESM.xlsx-Fig_S18-Unnamed_1
Genes (68): TAFA5 HCN2 TCFL5 POU3F3 CT45A2 GAGE12E SPANXC ZFPM1 CT45A9 TAF4 SOX1 HLA-DQA1 FOXQ1 PIM3 CT45A8 PPIAL4H RHD MAP9 PRAMEF14 ASPNAT MEX3D OR2T27 C2orf72 NATD1 B3GALT6 ACOT1 ZNF83 GSC2 TAS2R43 MXRA7 FNDC10 UGT2B28 UNCX UGT2B17 OR8U1 TCF15 EFNA2 SCX ONECUT3 HLA-DPB1 LILRA6 KRTAP9-6 UBTFL1 POU4F1 ABO C17orf58 H2AC4 IFI35 FGF21 KLF16 ZNF705B GSTM1 SIGLEC14 ZNF705D GDF1 H3C3 TCF7 ANKRD9 GALP CDV3 FOXD1 GPR42 ZNF718 NCF4 H4C2 C10orf143 CERS1 TRIM64

Column: 41467_2022_33073_MOESM3_ESM.xlsx-Fig_S19-Unnamed_1
Genes (57): NCF4 FNDC10 ZNF705B C10orf143 ANKRD9 TAFA5 HLA-DQA1 CDV3 ONECUT3 H2AC4 IFI35 ACOT1 UBTFL1 MEX3D ZNF718 SOX1 ZFPM1 MAP9 B3GALT6 EFNA2 CT45A2 NATD1 SIGLEC14 GSTM1 FOXQ1 HLA-DRB1 C2orf72 GDF1 HLA-DPB1 PIM3 GSC2 OR8U1 FGF21 HCN2 CT45A8 H4C2 CT45A9 TAF4 ASPNAT H3C3 GPR42 TCFL5 KRTAP9-6 KLF16 ZNF705D MXRA7 POU3F3 CERS1 SPANXC POU4F1 TCF15 TCF7 SCX FOXD1 GAGE12E TRIM64 C17orf58

Column: 41467_2022_33073_MOESM3_ESM.xlsx-Fig_S20-Unnamed_1
Genes (37): FGF21 UBTFL1 GSC2 CT45A2 ONECUT3 B3GALT6 MXRA7 TCF15 C2orf72 HCN2 KLF16 H2AC4 ACOT1 ZFPM1 ASPNAT TRIM64 CT45A8 ZNF705D POU3F3 TAF4 NATD1 FNDC10 TAFA5 POU4F1 EFNA2 OR8U1 FOXD1 H4C2 SPANXC KRTAP9-6 ZNF705B PIM3 GPR42 MEX3D SOX1 H3C3 CT45A9

Column: 41467_2022_33073_MOESM3_ESM.xlsx-Fig_S23-Unnamed_1
Genes (12): TAS2R43 MAFA HLA-DRB5 PSG4 TAF4 PSG9 MAP9 TCF15 PIM3 ANKRD9 HLA-DRB1 UGT2B28

Column: 41467_2022_33073_MOESM3_ESM.xlsx-Fig_S24_25_26-Unnamed_1
Genes (5): HLA-DRB1 HLA-DRB5 PSG4 PIM3 PSG9
